Paper: PMC11659599
Source: Rummagene, which extracts columns of genes from supplementary tables. Genes are given as human symbols even where the study used another organism, and not in the table's order.

Column: 42003_2024_7371_MOESM3_ESM.xlsx-Sheet1-Gene
Genes (724): AAMP, AARSD1, AASS, ABCB6, ABCC1, ABI1, ABLIM3, ACADM, ACADVL, ACKR3, ACLY, ACO1, ACOT8, ACOX1, ACOX3, ACP1, ACTG2, ACTN1, ADAM10, ADARB1, AFAP1, AGL, AGPS, AGTRAP, AHNAK, AHNAK2, AK4, AKAP12, AKAP13, AKR1C2, AKR1C3, AKT1, ALCAM, ALDH1B1, ALDH2, ALDH3A1, ALDH3A2, ALG2, ALG5, ALPL, ANPEP, ANXA8L1, AP1S2, APP, APPL1, ARAP1, ARFGAP1, ARHGAP11A, ARHGEF10, ARID1A, ASMTL, ASPH, ATAD1, ATG9A, ATP13A1, ATP1B1, ATP2B4, ATP5IF1, ATP6V0A1, ATP6V0D1, ATP6V1A, ATP6V1C1, ATP6V1H, AUP1, AVEN, AXL, B4GALT1, BAG1, BAIAP2, BAX, BCAT1, BCR, BICD2, BID, BLVRB, BRCC3, BROX, C11orf68, CACNA2D1, CAD, CALD1, CAMSAP1, CAPG, CARS2, CASP3, CAV1, CAVIN1, CCDC137, CCDC25, CCDC50, CCDC86, CCDC9B, CCNB2, CD2AP, CD44, CD59, CD70, CD81, CDA, CDC20, CDC42EP1, CDCP1, CDK7, CDKN2A, CDKN2AIP, CDV3, CENPB, CEP41, CHMP5, CHMP6, CIRBP, CKAP4, CKB, CKS2, CLASP2, CLCC1, CLIC3, CLIC4, CLNS1A, CLU, CMBL, CMSS1, CNN1, CNN3, COA6, COG6, COL12A1, COL1A1, COL3A1, COL4A1, COL4A2, COL5A1, COPS7B, CORO1C, CORO2A, COTL1, COX20, COX5B, COX6B1, CPOX, CPPED1, CPS1, CREBBP, CRNKL1, CSK, CTBP2, CTNNB1, CTNND1, CTSD, CUL4A, CUX1, CWC15, CYB5R1, CYP51A1, CYRIB, CYTH3, DAB2, DARS1, DARS2, DBN1, DCAF1, DCTD, DDAH1, DDOST, DDX49, DECR1, DEGS1, DHCR7, DHRS7B, DIAPH3, DIP2B, DIS3, DMD, DNAJA3, DNAJC10, DNAJC3, DNMBP, DNMT1, DOCK11, DOCK5, DPF2, DPM1, DPY19L1, DPYSL2, DSC1, DSP, DSTN, DTD1, DTYMK, DYNLT3, EBNA1BP2, EBP, ECH1, ECPAS, EEF1A2, EFEMP1, EFR3A, EGFR, EHD2, EHD4, EIF2D, EIF4A2, EIF4E2, EMC2, EMC3, EML4, ENO3, EP400, EPB41L1, EPHA2, EPHB2, EPHX1, EPPK1, ERAL1, ERAP1, ERC1, ERCC2, ERCC3, ETFA, ETFB, ETFDH, ETHE1, EXOG, EZR, FABP5, FADS2, FANCD2, FASN, FBLIM1, FBXW11, FDFT1, FERMT2, FHL1, FHL2, FKBP15, FKBP9, FLAD1, FLNC, FMNL1, FMNL2, FNDC3A, FOLR1, FRG1, FSTL3, G6PD, GALNT1, GALNT2, GALNT7, GBA1, GCLC, GCLM, GDA, GFUS, GGCX, GHITM, GLA, GLIPR2, GLS, GNAQ, GNE, GNPNAT1, GOLGA3, GOLM1, GPD2, GRHPR, GRK2, GRN, GSN, GSR, GSTM1, GTSE1, GUK1, H1-1, HACL1, HADH, HADHA, HADHB, HARS2, HAT1, HAUS6, HIBADH, HINT2, HIRIP3, HK2, HM13, HMGA1, HMGB2, HMGCS1, HMOX1, HOOK3, HPCAL1, HPF1, HSF1, HSPB8, HSPD1, HSPE1, HTATIP2, IARS2, ICAM1, ID1, IDH1, IDH2, IDI1, IFI16, IGF2BP1, IGF2BP2, IGFBP7, IQGAP2, IRGQ, ISG15, ITGA1, ITGA11, ITGA2, ITGA5, ITGAV, ITGB3, ITGB4, ITPR1, ITPR3, ITPRID2, ITPRIP, ITSN1, KCTD12, KDSR, KIAA1671, KIF15, KIF20A, KIF21A, KNL1, KRI1, KYAT1, KYNU, L1CAM, L3HYPDH, LAMB1, LAMC1, LAMP1, LANCL1, LASP1, LEMD3, LGALS1, LGALS3BP, LIMA1, LIMS2, LMAN2L, LMO7, LOXL2, LPCAT4, LRPPRC, LRRC8A, LSM12, LUZP1, LYPLA1, MACF1, MAGED2, MALSU1, MALT1, MAN1A2, MAN2A1, MAP1B, MAP2K3, MAP4, MAP7, MAP7D3, MAPRE2, MARCKS, MCAT, MCMBP, ME1, MED12, MED24, MEST, MFF, MGMT, MGST1, MGST3, MICAL1, MICALL1, MICOS13, MID1, MISP, MKI67, MKLN1, MMGT1, MOCS2, MORF4L2, MPHOSPH10, MRC2, MRPL27, MSI2, MT1E, MTA1, MTAP, MTCH1, MTDH, MTX1, MTX2, MYADM, MYDGF, MYH10, MYO5A, MYO6, NAA35, NADK2, NANS, NAXE, NCBP3, NCK1, NDRG3, NDUFB1, NEDD1, NEK6, NES, NEXN, NFKB1, NFKB2, NFU1, NHERF1, NIBAN1, NIPSNAP3A, NIT1, NMI, NNMT, NOP53, NOSIP, NQO1, NR2F2, NSUN4, NT5C, NTPCR, NUDT5, NUFIP2, NUMBL, NXN, OCIAD1, OCIAD2, OCRL, OGA, OGDH, OGFR, OPTN, OSTF1, OTULINL, OVCA2, OXCT1, P4HA2, PACSIN2, PAGE1, PAIP2, PAK4, PALM2AKAP2, PAPSS2, PARP4, PAWR, PBDC1, PBK, PC, PCID2, PCK2, PCOLCE, PCSK9, PCYOX1, PDCD4, PDE3A, PDE4D, PDIA6, PDLIM1, PDLIM7, PEPD, PEX16, PFKP, PGD, PGM1, PHF14, PHF3, PHGDH, PHIP, PHLDB2, PIN4, PIR, PITPNC1, PITRM1, PLA2G4A, PLAA, PLCB4, PLCG1, PLEKHA2, PLOD2, PML, PMVK, POGLUT2, POGLUT3, POLR1F, POLR1G, POLRMT, POM121C, PON2, PPIC, PPID, PPME1, PPOX, PPP1R2, PPP1R7, PPP2R2A, PPT1, PRDX5, PREPL, PRKCI, PRKRA, PROCR, PRPS2, PRUNE2, PSAP, PSAT1, PSMB8, PSME1, PSME2, PTBP3, PTCD3, PTDSS1, PTGR1, PTK2, PTK7, PTPN2, PTPRF, PTRHD1, PWP1, PXN, PYCR2, QSER1, RAB10, RAB18, RAB2A, RAB31, RAB32, RAB3B, RAB3GAP2, RABGGTA, RASAL2, RBM26, RCN1, RDX, REPIN1, REXO4, RFTN1, RGS10, RIF1, RIN1, RIPOR1, RMDN1, RNASEH2B, ROBO1, ROCK2, RPE, RPN2, RPUSD2, RRAS, RSF1, RSU1, RTCA, RUFY1, RUSF1, S100A10, S100A13, S100A16, SAMM50, SARS2, SCAMP3, SDF4, SEC14L1, SEC16A, SELENBP1, SEPHS1, SEPTIN10, SEPTIN8, SERPINB1, SERPINB5, SERPINH1, SETD7, SETX, SGPL1, SH3BP4, SH3GLB2, SH3KBP1, SIGMAR1, SIN3A, SIPA1L1, SIRT1, SLC12A4, SLC1A4, SLC25A11, SLC25A12, SLC25A17, SLC25A20, SLC25A22, SLC27A2, SLC2A1, SLC30A1, SLC39A10, SLC39A14, SLC3A2, SLC4A2, SLC7A11, SLC7A5, SMARCAD1, SMARCB1, SMARCC1, SMDT1, SMPD4, SMTN, SNAPC1, SNCG, SORBS2, SPATS2, SPOCK1, SPOUT1, SPR, SPTBN2, SRPK2, STAM2, STAU1, STK10, STK39, STOM, STOML2, STUB1, STX7, SUCLA2, SUCLG1, SYNM, TACC1, TAGLN, TANC1, TBC1D22A, TBC1D23, TBC1D4, TCAF1, TCEAL9, TCF25, TCIRG1, TCOF1, TFB2M, TGFB1I1, TGFBI, TGOLN2, THBS1, THG1L, THY1, TJP1, TJP2, TKFC, TKT, TLE3, TLN1, TM9SF2, TMEM106B, TMEM214, TMEM33, TMEM65, TNFAIP2, TNFAIP8, TNS4, TOP2B, TOR1AIP1, TOR1AIP2, TOR1B, TOX4, TP53I3, TPBG, TPD52, TPD52L1, TPM1, TPP1, TPP2, TRIO, TRIOBP, TRIP10, TRMT11, TRMT61B, TSEN34, TSN, TSNAX, TUBGCP3, TXN2, TXNRD1, TXNRD2, TYMS, UAP1, UBAP2, UBASH3B, UBE2G2, UBE2H, UBE2R2, UBXN4, UCK2, UFC1, UGDH, UHRF1, UQCRB, UQCRH, USP13, USP36, UTRN, VAC14, VASP, VCP, VKORC1L1, VMP1, VRK1, VTI1A, VWA8, WDR6, WLS, YAP1, YIPF5, YWHAZ, YY1, ZBTB11, ZC3H18, ZC3H7B, ZMPSTE24, ZNF428, ZNF512, ZNF609

Column: 42003_2024_7371_MOESM5_ESM.xlsx-Sheet1-Gene
Genes (155): AASS, ABCB6, ACAA2, ACBD3, ACOT2, ACTG2, ACTR1A, AGL, AHNAK2, AKAP12, AKR1C2, AKR1C3, ALCAM, ANPEP, ANXA11, APOBEC3B, ATP6V1B2, B4GALT1, BABAM1, BCAT1, BROX, BZW1, C8orf33, CAST, CAV1, CAVIN3, CD2AP, CDK1, CDKAL1, CIAPIN1, CKAP4, CKB, CLU, CNN1, COL12A1, COL1A1, COL3A1, COL4A2, COL5A1, COMT, CORO1C, CPS1, CRIP2, CTNND1, CTPS1, DAB2, DNAJA1, DNAJB4, DNAJC9, DPYSL3, DYNC1LI1, ECI2, EEF1A2, EIF2A, ELP1, EPB41L1, EPHX1, FASN, FLNC, FN1, G6PD, GALNT2, GALNT3, GHITM, GLRX3, GNPNAT1, GOT1, GRHPR, GSN, GSR, HDHD5, HMGCS1, HTRA1, IDH2, IFI16, IGF2R, IGFBP7, IKBIP, IMPDH2, IQGAP2, IRF2BP2, ITCH, ITGA1, ITGA11, ITGA3, ITGA6, ITGAV, ITGB1, ITPA, KCTD12, LAMB1, LAMC1, LIMA1, LPL, LRRC15, MAP2K1, MAPK14, MICAL2, MRFAP1, MSI2, MVP, MYH10, MYO1B, MYO1E, NES, NFATC2IP, NHERF1, NIT1, NPR3, NQO1, NUP210, P3H3, PBX1, PC, PDCD6IP, PGAM1, PITPNB, PKN2, PLA2G4A, PLAA, PLOD2, POLR1E, PRDX1, PYCR2, RAB23, RDX, RRAS, RRM1, RRM2, S100A13, S100A4, SAR1B, SCCPDH, SEC22B, SH3BP4, SH3GL1, SHTN1, SLFN5, SLMAP, SMAD3, SMTN, SPCS1, TES, TRIO, TXNDC9, UBAP2, UBE2T, UBXN1, VAT1, VCL, VCP, VDAC3, WASHC2A, WLS, YTHDF2

Column: 42003_2024_7371_MOESM8_ESM.pdf-0-Unnamed_0
Genes (13): CDC42EP1, CDKAL1, CKAP4, DNMT1, EFR3A, HMGCS1, MAPRE2, PRKCI, PTPN2, SGPL1, SLMAP, SPOCK1, TPBG
